Paper: PMC10768680
Source: Rummagene, which extracts columns of genes from supplementary tables. Genes are given as human symbols even where the study used another organism, and not in the table's order.

Column: v319.xml-Table_1-Locus
Genes (15): EEFSEC, TTN, GUCY1A1, HKDC1, TCF7L2, MTNR1B, AGTR2, BAG3, FLT1, ZNF831, FTO, CDKAL1, EBF1, DSP, FLNC
